Paper: PMC12621735
Source: Rummagene, which extracts columns of genes from supplementary tables. Genes are given as human symbols even where the study used another organism, and not in the table's order.

Column: media-4.xlsx-Mouse-gene
Genes (379): FGFBP3 ATP6V1G1 EIF5 SHMT2 HNRNPL RAB5A RHOA DAB1 ATIC ACLY SMARCB1 TTYH3 PPP4R3A FLRT3 MYCN NUCLEOLIN RPS6KA6 ILK PITPNC1 TRA2B CALR COTL1 CCND1 PABPC4 NDUFB7 SEPHS2 IVNS1ABP PRP4K PSMC6 ACAT2 SPC25 BUD23 CLIC4 NDUFB11 HNRNPU PTPRZ1 TSPAN7 RAD23B IGFBPL1 CBX5 IPO7 IPO5 HNRNPD RSRP1 RPN1 RPA3 DDB1 ARGLU1 NDUFA8 MTA2 NOP58 COX4I1 IGFBP5 PPAN APP TAF10 ODC1 YWHAG RBBP4 TMEM59 GLDC NPM1 UTP18 HSPD1 DRG1 BNIP3L ID2 GNB2 PTN RPF2 DBI RNASEH2B RBM15 CELF2 ANKRD11 SYNCRIP H2AZ1 NOP16 SARNP PHF5A CDO1 DNAJC2 ZFP36L1 GLUD1 RNPS1 EIF3A STOX2 FEZ1 FNDC4 GRB2 RLBP1 CCT4 BCAT1 SRI TNFRSF19 UBQLN4 CCT8 XRN2 DYNLRB1 MIX23 RAB18 MACROH2A1 TSPAN6 MID1IP1 FAM162A DMRTA1 HSPA9 MKI67 H2AX NDUFB10 PAICS FZD2 LRRC59 SEC62 NONO ABCD3 PSAT1 SRM IER2 GABARAPL2 CKB HNRNPH1 VIM RCBTB1 SNAP23 TOX3 RPL7L1 TOMM70 SMC4 TMBIM6 RANBP1 CDK2AP1 COX6A1 UBE2I FKBP4 THBS3 HTATSF1 DDIT4 EIF3B MCM2 LIG1 OXCT1 ADSL BCL11A CTCF PSIP1 FKBP3 CLNS1A ABCF2 SFPQ CLIP3 WBP1 CCT3 OAZ2 CDK1 RPL5 PRMT5 PA2G4 PPP1R12A ATG101 HNRNPH3 C1QBP FBXW7 RPL27 NAA15 SSB OTUB1 PLAA PSPH COX7A2L RGCC SLC1A3 PBK PRDX3 FKBP2 KMT5A SPTSSA CCNI TFAP4 DKC1 SSBP3 KHDRBS1 RAN BZW1 SHMT1 EIF3D TPI1 HSPA4 CENPF NUDT5 TLE1 CHMP5 NUTF2 RRP7A WDR77 CENPV LSM7 NEUROG2 SH3BGRL FBL MPC1 H1-10 NME1 GDI2 DPYSL2 NIP7 PNRC1 NUSAP1 GAS1 NHP2 IGF2BP2 ATP5MG APEX1 LFNG JUN GLUL PPP4C COMT NDUFS4 GSPT1 VGLL4 PPIB POLR2K NOC2L CCAR1 TKT SMARCA4 FTH1 TCP1 SSBP4 SNRPG CCT7 DAD1 TOP2A SIGMAR1 CD9 ITM2B ISYNA1 CS SMARCE1 EFNB1 TAGLN2 RPS28 MRPL12 NOP56 HMGN3 NOP53 RPS24 UMPS GMPS TARDBP SET PHB1 AUTS2 LYAR HES6 ATP5F1E SOX11 BRD8 NIFK SNRPA1 PGAM1 NOL7 CDCA7L IER5 ATP6V1F MRPL48 GAPDH PTGES3 HNRNPR TUBA1A ANP32B WDR43 NSUN2 ZBTB20 MATR3 OLA1 EIF5A TNPO1 PHIP ALCAM CPSF6 MEIS2 FAM168B NRARP RPLP0 DHCR24 HNRNPLL LDHA BTBD1 CSNK2A1 NDRG2 PKN2 GNAI2 EWSR1 MSI1 HNRNPA0 MSMO1 BUB3 SMARCA5 DDT HIGD1A CTTN TOMM5 MYBBP1A MTAP SMIM19 FAM181B PPAT HNRNPM CLIC1 NAA50 UBL3 MRPL42 MDK RACK1 SUB1 MPC2 SMARCD3 DDAH1 NCAM1 NASP LSM3 JPT1 CBX3 GLRX5 CRYZL1 SELENOS DENR FGFR1 RBP1 HRAS NFIA HSP90AB1 RAB10 PRMT1 MACROH2A2 AKAP9 PRDX5 BAZ1A BAZ1B KARS1 CNN3 DDX56 TRIP13 CCDC88A DNAJA2 GNL3 SMARCC1 ABCE1 FABP7 PHGDH GAP43 PSAP ATP6V0D1 DUT DDX46 ALDOA COX7A2 NOTCH1 CUX1 IARS1 ETF1 HNRNPA2B1 IDI1 IGF2BP1 GRIA2 NFIX WDR12 NOL11 CCN1 PES1 SOX2 GPM6B EIF4EBP1 RPL7A STMN1 LIX1 CHCHD2

Column: media-4.xlsx-Salamanders-gene
Genes (316): PSPH SSBP3 SLC1A3 NOP58 SSBP4 NFIX PSAT1 PSMA2 PPAT HNRNPH1 PBK POLR2G ENO1 ATP6V1G1 CNBP HSPA5 REXO1 PRDX5 TKT SUMO3 DDB1 MSMO1 TSPAN6 MYBBP1A GLRX5 ATRX PRMT1 CALR GNAI2 OST4 FABP7 RUVBL2 JPT1 TTYH3 PPP1R7 FKBP2 ETF1 AUTS2 CD9 FEZ1 BNIP3L MAPRE1 UBE2N NDUFS4 HSPD1 FAM181B DYNLL1 HMGB1 FDPS FAM162A NCAM1 RPF2 SMARCD3 IGF2BP1 TMX2 EEF2 TSPAN7 HNRNPA3 SMC4 TOMM70 BUB3 IVNS1ABP ABCD3 TRIP13 CCN1 RHOA NASP LDHA MDK SRSF1 BAZ2B DCAF13 NDUFA1 LIX1 PCM1 NOP56 TMED4 GNL3 CBX5 NME4 COX7A2L TOX3 SRM ISYNA1 NOL11 GABARAPL2 HSP90B1 ATP6V1F HNRNPDL UMPS MACROH2A1 CDK2AP1 MKI67 EIF3A LFNG TPI1 RPS20 TECR LSM3 MPC1 GLUD1 HNRNPD HNRNPA2B1 ATP5MG RPL39 HNRNPM SPC25 SRSF2 IGFBPL1 EFNB1 FLRT3 EIF2S1 IDI1 NOTCH1 RPS4X NUCLEOLIN TFAP4 CCND2 HS2ST1 PHB2 PHF5A NEUROG2 NES OXCT1 NIP7 RPS6KA6 HSPA8 SRSF9 NCOR1 CKB ILK PPP1R12A DYNLRB1 ILF2 DHCR24 ATP6V0D1 ATG101 TTYH1 NDUFA7 TMEM59 SMARCE1 CPSF6 RPS28 POLR2K CLIC4 SMARCA4 NDRG2 SMARCC1 GPM6B SET LSM2 PNRC1 SIGMAR1 SNRPG RPL7A GAS1 CCT3 PSMD12 CS PTN COMT FAM168B PSMB2 CNIH4 RRP7A PAICS ACP1 NFIA HRAS ID4 H1-10 ATP5F1E TSPAN13 NPM1 PES1 SEPHS2 GLUL BCAP31 TMBIM6 NONO MAD2L1 CADM1 BTBD1 TPR RACK1 RPA3 HNRNPH3 IPO7 RGCC MYEF2 CYCS CBX3 TAGLN2 KHDRBS1 HUWE1 PPIB PLAA MTA2 CD81 OSTC NRARP BAZ1A CTTN AKAP9 DMRTA1 ZFP36L1 TOMM5 RPLP0 ACAT2 PSMD14 FNDC4 DRG1 DKC1 BCAT1 RPS27 SDF2L1 DNAJA1 SMIM19 HIGD1A IER2 CNN3 RDX APP PHIP HSP90AB1 PHB1 CSNK2A1 PSMC6 ALDOA TXN2 UQCRB PSMA7 DBI COX7C MTHFD2 RPS2 BUD23 MID1IP1 PSAP TOMM7 DPYSL2 DDIT4 SEC61G ID2 YWHAH RAB5A RPS24 ITM2B PRDX4 NDUFS3 DAB1 EIF3D EWSR1 KIF15 NUDT5 MPC2 ANKRD11 SEC62 HMGN3 SLC3A2 ASH1L RBBP4 GNG5 PTP4A1 GRB2 JUND DDAH1 ACLY UBQLN4 EEF1A1 COTL1 SELENOS PGAM1 TM9SF2 NIFK HSPA9 SF3B2 TNFRSF19 IGFBP5 PABPC4 PSPC1 EFTUD2 RNPS1 RCBTB1 RPSA JUN GAP43 CCT8 SSRP1 RBP1 CLNS1A YWHAG GAPDH RPS10 ZBTB20 NOC2L CDK1 DAD1 NDUFB9 CCND1 MYCN HNRNPC GPC4 SPTSSA TAF10 LSM5 RBM4B BCL11A DENR WBP1 PIN4 CLIP3 BSG NOL7 PSMA4 PTPRZ1

Column: media-5.xlsx-43_salamanders_mouse_cons_genes-gene
Genes (218): RHOA HNRNPH3 TOMM70 CBX5 PBK AKAP9 GNL3 NOC2L ATG101 HNRNPH1 BTBD1 ACAT2 RPS6KA6 NOL11 PAICS GPM6B NOL7 RPLP0 IGF2BP1 LSM3 BUD23 PPAT ALDOA NASP BUB3 PGAM1 NDRG2 HNRNPM OXCT1 PHF5A ATP5F1E CCND1 CBX3 KHDRBS1 MID1IP1 MKI67 COX7A2L CCT8 FAM162A PRMT1 CALR TMEM59 ACLY FABP7 TPI1 UBQLN4 DDAH1 DDB1 MSMO1 ZBTB20 SEPHS2 JPT1 RAB5A BNIP3L COTL1 ATP6V1F SMARCE1 EFNB1 SMARCC1 NOTCH1 SMARCD3 PES1 FAM168B TTYH3 SSBP4 RPA3 SMIM19 SSBP3 NUDT5 NOP56 HRAS MYBBP1A DRG1 TSPAN7 CLIP3 IVNS1ABP FKBP2 DHCR24 GLUD1 SNRPG NOP58 ANKRD11 POLR2K TKT RBP1 SLC1A3 IDI1 TSPAN6 CDK1 SMC4 LFNG RCBTB1 CCN1 RGCC NIP7 GAPDH YWHAG SPTSSA SEC62 SMARCA4 TOX3 CLIC4 GAS1 TAGLN2 RPL7A PRDX5 CTTN BCL11A IGFBPL1 DENR DKC1 RBBP4 DPYSL2 HNRNPA2B1 BCAT1 TRIP13 SET CNN3 CSNK2A1 ITM2B PABPC4 PPP1R12A TNFRSF19 GAP43 EIF3D SIGMAR1 FEZ1 DYNLRB1 TFAP4 ZFP36L1 MPC2 EWSR1 ABCD3 RPF2 ILK ISYNA1 MPC1 CDK2AP1 EIF3A NONO GABARAPL2 DDIT4 HSPA9 BAZ1A NRARP SRM ATP6V0D1 ATP5MG NEUROG2 HIGD1A UMPS AUTS2 MACROH2A1 JUN NFIA PTPRZ1 PLAA NFIX GNAI2 HSPD1 GLRX5 PHB1 FNDC4 HNRNPD PTN LDHA CS IGFBP5 NPM1 RPS28 ID2 GRB2 TAF10 SPC25 IER2 MDK HMGN3 DBI SELENOS PNRC1 TMBIM6 HSP90AB1 PSAT1 TOMM5 PPIB MTA2 NCAM1 RRP7A GLUL RPS24 DMRTA1 LIX1 ETF1 PSPH ATP6V1G1 NDUFS4 APP WBP1 RACK1 PSMC6 H1-10 CKB MYCN COMT CD9 CPSF6 PHIP DAD1 DAB1 PSAP RNPS1 FAM181B NIFK CCT3 FLRT3 CLNS1A NUCLEOLIN IPO7
